Paper: PMC12233146
Source: Rummagene, which extracts columns of genes from supplementary tables. Genes are given as human symbols even where the study used another organism, and not in the table's order.

Column: v1.xml-Table_1-Mucin
Genes (5): MUC1, MUC12, MUC13, MUC16, MUC17
